Paper: PMC7929689
Source: Rummagene, which extracts columns of genes from supplementary tables. Genes are given as human symbols even where the study used another organism, and not in the table's order.

Column: GRP2021-6645970.nxml--Primers
Genes (7): TJP1, GPBAR1, NR1H4, IL6, SLC10A2, IL1B, GAPDH
